Gene lists read by software from the paper's tables and supplementary files (Rummagene). Names were converted to human gene symbols, whatever the organism studied; row order is not kept.

Genes (638): A2M ABLIM1 ACTA1 ACTBL2 ACTG1 ACTN1 ACTN4 ACTR3 ADD1 ADD3 ADM2 AEBP1 AGRN AHCY AHNAK AHNAK2 ALDOA ALPP ALYREF AMY2B ANKS1A ANLN ANOS1 ANXA1 ANXA2 ANXA5 ARF4 ARPC2 ASAP1 ATP1A1 ATP5F1A ATP5F1B ATP6AP1 BAG2 BMP1 BMP5 BUB3 CACNA2D1 CALD1 CAP1 CAPRIN1 CAPZA1 CAPZB CAT CAV1 CAVIN1 CCDC102A CCDC80 CCN1 CCN2 CCT2 CCT3 CCT4 CCT5 CCT6A CCT7 CCT8 CD109 CD44 CD47 CD59 CDC42 CDH13 CDK1 CEP135 CFL1 CHCHD3 CHMP4B CHMP6 CHTOP CIT CKAP4 CLASP1 CLIC1 CLTC CLU CNN1 CNN2 CNN3 CNOT12 COL11A1 COL12A1 COL16A1 COL18A1 COL1A1 COL22A1 COL3A1 COL4A1 COL4A2 COL5A1 COL5A2 COL5A3 COL6A1 COL6A2 COL6A3 COLGALT1 CORO1B CORO1C CPNE1 CPSF6 CRISPLD1 CRMP1 CROCC CRTAP CSDE1 CSE1L CSRP1 CSRP2 CTNNA1 CTNNB1 CTTN CTTNBP2NL CXCL14 CYFIP1 DAPK3 DBN1 DCD DDOST DDX17 DDX21 DDX39B DDX3X DDX47 DDX5 DHX9 DLG1 DLG5 DNAJA1 DPYSL2 DPYSL3 DRG1 DSC1 DSG1 DSG2 DSP DST DTNA DYNC1H1 EDIL3 EEF1A1 EEF1D EEF1G EEF2 EFTUD2 EHD4 EIF2S1 EIF2S3 EIF3E EIF3I EIF3L EIF4A1 EIF4A3 ELAVL1 EMILIN1 ENAH ENO1 EPB41L2 EPB41L3 EPRS1 ERC1 ERC2 EWSR1 EXOSC2 EXOSC4 EXOSC6 EXOSC9 EZR FASN FAU FBL FBLIM1 FBN2 FEN1 FERMT2 FGB FHL2 FHL3 FKBP10 FKBP9 FLG2 FLII FLNA FLNB FLNC FLOT1 FLOT2 FN1 FRMD6 FSCN1 G3BP1 G3BP2 G6PD GANAB GAPDH GFPT1 GIT1 GLIPR2 GNAI2 GNAI3 GPC1 GPC4 GPC6 GPRC5A H1-0 H1-1 H1-10 H1-2 H1-4 H2AC11 H2AZ1 H2BC11 H2BC12 H3-3B H4C1 HAPLN1 HAPLN3 HDAC1 HDAC2 HK1 HMGA1 HNRNPA1 HNRNPA2B1 HNRNPA3 HNRNPC HNRNPH1 HNRNPH3 HNRNPK HNRNPM HNRNPR HNRNPU HRNR HSP90AA1 HSP90AB1 HSP90B1 HSPA1A HSPA5 HSPA8 HSPA9 HSPB1 HSPD1 HSPG2 HTRA1 HTRA3 IGFBP5 IGLON5 ILF2 ILK IMMT IMPDH2 IPO7 IQGAP1 ITGA3 ITGA5 ITGAV ITGB1 ITGB3 ITGB5 ITGB8 ITPRID2 JUP KANK1 KANK2 KHDRBS1 KIAA1217 KIF5B KPNA2 KRT1 KRT10 KRT13 KRT14 KRT16 KRT17 KRT18 KRT2 KRT27 KRT3 KRT31 KRT33B KRT34 KRT35 KRT36 KRT4 KRT5 KRT6A KRT6B KRT7 KRT73 KRT75 KRT76 KRT77 KRT78 KRT8 KRT80 KRT82 KRT84 KRT85 KRT86 KRT9 LAMA1 LAMA3 LAMA5 LAMB1 LAMB2 LAMB3 LAMC1 LAMC2 LASP1 LDHA LDHB LGALS1 LGALS3BP LGALS8 LIMA1 LIMCH1 LIMD1 LMNA LMNB1 LMNB2 LMO7 LMTK2 LOXL1 LOXL2 LOXL4 LPP LRP1 LRP6 LRRFIP2 LTBP1 LTBP2 LTBP4 LTF LUZP1 LYZ MACF1 MAGEA4 MAGEB2 MAGED2 MAP4 MARCKSL1 MATN2 MATN3 MCM3 MDH2 MDK MDN1 MELTF MFGE8 MISP MPRIP MSN MTCH2 MTHFD1 MVP MYADM MYH10 MYH14 MYH9 MYL12A MYL6 MYO18A MYO1B MYO1C MYO1D NACA NAGK NCAM1 NEFL NEGR1 NES NEXN NID1 NIPSNAP1 NIPSNAP2 NME1 NME3 NMU NOG NONO NOP10 NPM1 NTM NTN1 NUCLEOLIN NUDT21 NUMA1 OLFML3 P3H1 P4HA1 P4HA2 P4HB PABPC1 PAICS PALLD PALM PALM2AKAP2 PARP1 PARVA PAWR PCBP1 PCBP2 PCM1 PDIA3 PDIA6 PDLIM2 PDLIM4 PDLIM5 PDLIM7 PEAK1 PFN1 PGK1 PHB2 PHGDH PHLDB1 PHLDB2 PKM PKP1 PLEC PLIN3 PLOD1 PLOD2 PLOD3 PLS3 PODNL1 POLR1C PPFIA1 PPFIBP1 PPIA PPIB PPP1R12A PPP1R9B PPP2R1A PRDX1 PRKDC PRNP PRPF19 PRPF8 PSMD2 PSMD3 PTK2 PTPRF PXDN PXN RAB1A RAB5C RAB8A RAC1 RACK1 RAI14 RALY RAN RAP1B RASAL2 RBMX RCC1 RDX RHOA RNH1 ROCK2 RPL10 RPL11 RPL12 RPL13 RPL13A RPL14 RPL15 RPL18 RPL19 RPL22 RPL23 RPL23A RPL24 RPL26 RPL27 RPL27A RPL28 RPL29 RPL3 RPL30 RPL31 RPL34 RPL35 RPL36AL RPL38 RPL4 RPL6 RPL7 RPL7A RPL8 RPL9 RPS10 RPS13 RPS14 RPS15A RPS16 RPS18 RPS19 RPS2 RPS20 RPS23 RPS24 RPS25 RPS26 RPS27 RPS27A RPS3 RPS3A RPS4X RPS6 RPS7 RPS8 RPS9 RPSA RSPRY1 RTCB RTN4RL2 RTRAF S100A8 SAMM50 SCRIB SEC22B SEC24C SEMA3C SEMA3E SEMA7A SEPTIN10 SEPTIN11 SEPTIN5 SEPTIN7 SEPTIN8 SEPTIN9 SERBP1 SERPINB12 SERPINE1 SERPINE2 SERPINH1 SF3B6 SFN SFPQ SIPA1L1 SLC3A2 SMC4 SMOC1 SMPDL3B SMTN SNRPA SNRPB SNRPB2 SNRPD1 SNRPD2 SNRPE SNTB2 SORBS1 SPECC1L SPTAN1 SPTBN1 SPTBN2 SRP19 SRPX SRSF1 SRSF2 SRSF3 SRSF6 STAU1 STOM SUB1 SUPT16H SURF4 SVIL SYNCRIP SYNPO TAB1 TAB2 TAGLN2 TARS1 TCP1 TENM2 TENM3 TFPI TFRC TGFB1 TGFB1I1 TGFB2 TGM2 THBS1 THY1 TIMP3 TINAGL1 TJP1 TJP2 TLN1 TLN2 TMEM33 TMOD3 TNC TNFRSF11B TNS1 TNS3 TP53RK TPM1 TPM2 TPM3 TPM4 TRIOBP TRIP6 TSLIG3A TUBA1B TUBA3C TUBA4A TUBB TUBB2B TUBB3 TUBB4B TUBB6 TUFT1 TXLNA TXN UACA UFD1 USP9X UTRN VASP VCAN VCL VDAC1 VDAC2 VDAC3 VIM WNT5A WNT5B XRCC5 YBX1 YES1 YWHAB YWHAE YWHAQ YWHAZ ZNF185 ZYX
Column: NIHMS65191-supplement-Supplementary_Table_12.xlsx-Supplementary_Table_12-Unnamed_1
Caption: dynamics of IACs, we characterised their composition during assembly and disassembly32 (Supplementary Tables 11, **12**)

Paper: PMC4663675 (part 4 of 4)
